Paper: PMC5934415
Gene lists read by software from the paper's tables and supplementary files (Rummagene). Names were converted to human gene symbols, whatever the organism studied; row order is not kept.

Column: table_1.docx-0-Gene
Caption: Click here for additional data file
Genes (10): FABP2 MC3R VDR ADRB3 SHBG PPARG IGFBP1 ADRB2 LEPR GHRL
